Paper: PMC3700933
Source: Rummagene, which extracts columns of genes from supplementary tables. Genes are given as human symbols even where the study used another organism, and not in the table's order.

Column: pone.0066843.s003.xlsx-Sheet1-Unnamed_10
Caption: array. The complete list of OR genes present in the array are provided in **Table S2**  Complete list of Olfactory Receptor genes and pseudogenes in humans along with the list of Intact genes = 405–46.98%, Pseudogenes = 457–53.01%, and Total OR genes = 862.(XLSX)  Click here for additional data file
Genes (37): OR10T2 OR10A5 OR10S1 OR10G3 OR10A4 OR10G4 OR10G2 OR10AD1 OR10G9 OR10K1 OR10Q1 OR10R2 OR10V1 OR10A6 OR10A3 OR10H1 OR10H4 OR10J4 OR10H5 OR10K2 OR10C1 OR10J5 OR10AC1 OR10G6 OR10AG1 OR10J1 OR10H3 OR10P1 OR10G8 OR10A2 OR10W1 OR10G7 OR10Z1 OR10H2 OR10X1 OR10A7 OR10D3

Column: pone.0066843.s003.xlsx-Sheet1-Unnamed_14
Genes (7): OR14A2 OR14I1 OR14J1 OR14L1 OR14C36 OR14A16 OR14K1

Column: pone.0066843.s003.xlsx-Sheet1-Unnamed_18
Genes (7): OR56B4 OR56A1 OR56A3 OR56B2 OR56A4 OR56A5 OR56B1

Column: pone.0066843.s004.xlsx-Tibet-Gene
Caption: and markers identified in India, HapMap and Tibet populations has been provided as a **Table S3**  List of CNV events, cytoband positions, size, count, and markers identified across HapMap, Tibet and Indian population.(XLSX)  Click here for additional data file
Genes (26): OR4F3 OR4N4 OR4K2 OR4F5 OR2G6 OR2T10 OR2A1 OR2T11 OR2T5 OR4K1 OR4F16 OR4K5 OR2A42 OR4F29 OR4M1 OR2T29 OR4F17 OR4N2 OR4C46 OR2A7 OR11H2 OR11H12 OR4Q3 OR52B4 OR2T34 OR4M2
